Paper: PMC7969816
Gene lists read by software from the paper's tables and supplementary files (Rummagene). Names were converted to human gene symbols, whatever the organism studied; row order is not kept.

Column: fped-09-630817.nxml--Gene; fped-09-630817.nxml--Unnamed_0
Caption: for each gene as well as the mean DNA methylation percentages are presented in **Table 3**  Mean DNA methylation prior to NEC onsetEPOMean methylationVEGFADEFA5ENOSTLR4
Genes (5): DEFA5, EPO, TLR4, VEGFA, ENO4
